Gene lists read by software from the paper's tables and supplementary files (Rummagene). Names were converted to human gene symbols, whatever the organism studied; row order is not kept.

Genes (14): SDHD, E2F3, COXFA4, PDCD4, COX10, CUL2, RAD23B, RAD52, ISCU, EFNA3, CASP8AP2, MNT, SPRY2, GPD1L
Column: fnmol-04-00007.nxml--Target_mRNA
Caption: group of non-coding RNAs (ncRNAs) among which the best-known members are microRNAs. MicroRNAs are ∼**2**  MicroRNAs implicated in the hypoxic responseISCUNDUFA4SDHDCOX10EFNA3RAD52CASP8AP2E2F3MNTGPD1LE-cadherinRAD23BPDCD4SPRY2PPARαHIF-1αCUL2

Paper: PMC3130151
